Paper: PMC9162579
Source: Rummagene, which extracts columns of genes from supplementary tables. Genes are given as human symbols even where the study used another organism, and not in the table's order.

Column: Table_2.XLSX-Table_S1-Unnamed_2; Table_2.XLSX-Table_S3-Unnamed_2
Caption: classified into six different categories, ranging from high sensitivity (HS) to high resistance (HR; **Supplementary Table S1**)  Click here for additional data file
Genes (6): HR, LIAS, MAP3K14, MTR, NR3C2, SSB

Column: Table_2.XLSX-Table_S1-Unnamed_3; Table_2.XLSX-Table_S2-Unnamed_3; Table_2.XLSX-Table_S2-Unnamed_4; Table_2.XLSX-Table_S2-Unnamed_6; Table_2.XLSX-Table_S3-Unnamed_3
Caption: classified into six different categories, ranging from high sensitivity (HS) to high resistance (HR; **Supplementary Table S1**)  Click here for additional data file
Genes (5): HR, LIAS, MAP3K14, MTR, NR3C2
